Paper: PMC12957397
Source: Rummagene, which extracts columns of genes from supplementary tables. Genes are given as human symbols even where the study used another organism, and not in the table's order.

Column: 41598_2026_36534_MOESM6_ESM.xlsx-MLE_negative_selections-Gene
Genes (821): MAGEB10 ZNF442 CBX6 COL19A1 CALML5 WBP2 UNC93A RESF1 RAB3GAP1 FAS ERCC6L2 ATP5F1D RXFP4 PARVA TENM4 FTSJ1 EREG ASPSCR1 LRRC38 OGN POMC HOXB9 FERD3L CCL15 GOT2 C3 WNK1 WWC1 TRIM22 FABP1 CCDC186 TCHP JCAD PDE9A FUBP1 POGK TAB2 ZNF791 ABHD16A MAG CCDC88A ATP5ME CD80 TRIM39-RPP21 MICU3 FAM185A SSX2IP PPP3CB CNTN3 TAS1R1 MPZL2 GCNA H2AB3 CLEC4F PLEKHA3 KRT7 MEN1 C14orf39 SNX19 MRPS27 OR56A1 SLC38A2 C1QL4 ASIC1 ATAD2 OR4N5 LOX CNST ADGRL3 LYRM7 CLIP3 TCEANC2 ARPC5 WASHC3 STAMBPL1 TMEM131 CYP3A43 GPRC5B DENND5B THSD4 GPR18 PTP4A2 PPTC7 GYG1 TAS2R1 TMEM14B PLA1A SERPINA4 IGFN1 H2AC11 FAM3C BCL2L15 ADORA1 FYCO1 GPR75-ASB3 ERI1 TCF15 DEFB1 DDX60L SPATA24 TSPO2 NGB WIPF1 ZFAND5 U2SURP C6orf136 COQ2 KCNB2 PAK1 C3orf38 PRELID3B PORCN AMPH FZD3 KCNH1 IFNGR1 C5 CSN1S1 NT5E TRMT1L TMPRSS3 CDK13 PDE1A PHACTR3 DNMT3L NELL1 M1AP CCR9 MANEA PCNP PLP2 ZNF257 IL36R CSTA IL13RA1 OR5AP2 DNAJC13 MFAP2 ARPP19 ZNF667 SRF FAM111B WDFY2 ZFP3 ZNF729 NDNF XIRP2 CD96 ADGRG4 THBS2 ELP1 TMTC3 EPB41L2 SRD5A1 TMEM260 PRR27 CROT SUGP2 ZKSCAN5 CASP7 KRTCAP3 KLK5 CCDC71L FBXO39 PPP1R17 LRPPRC SAXO4 LENEP OR2T3 HTR2B FRZB CDCA2 PTGR2 XK OPHN1 TMEM87B PGLYRP3 OR5B12 ETFRF1 CA9 TMEM39A CD82 TBC1D9B PRLH ANKRD30B TMUB2 SELL DNAAF1 IMMT SHISA6 BRD2 STMP1 TRAT1 LUZP4 SLC5A2 DRD2 GABRA2 NFATC3 RB1 GABRE PPP1R3F EZR PPP2R5C FLACC1 ENOX2 CDH10 TTC33 SLC7A7 BCHE NDUFA5 DICER1 PXMP4 MYH4 IGSF5 BTBD9 DNMT1 PACSIN2 CCL4L2 REV1 MCCC2 NEDD4 PRMT3 ANKFY1 KRTAP6-3 ZNF878 NCAN VTI1B HERC5 NLRP3 ZNF627 GPC1 MSRB3 COL4A4 SCG5 SLC8A1 RRP1B KPNA7 PDHX PGM2 ABCC2 ZNF549 FANCI ZFYVE16 SLC39A11 CDHR4 EPHB1 GALNTL6 STARD8 GZMK RD3L P2RY12 ZIM2 GBA1 CATSPERB ASAP2 PDSS1 AQP11 MTNAP1 FIBIN ELAC2 ENPP3 ARID2 PLXNB1 HLCS SGPP1 ZC3H11A LRRC72 ABHD4 ANK3 OAZ3 ZNF397 SLC29A2 LRRC30 GCSAML NANOGNB KIF5B ASB17 THNSL1 CEP44 BAD ST8SIA5 PAQR8 SCNN1A OR52N5 ANKRD36 BTBD18 TRIM61 DAB2 SNX12 THY1 CCNG1 TXNRD1 WFDC10B UGT2A3 LYAR CLEC2B OR2M2 ARHGAP6 CXCL12 SYNJ1 GSX2 MATCAP1 ITGA4 FREM3 POLR3B HYCC2 RND3 NETO1 KLHL6 MAGEB2 EGLN2 UBR5 ANOS1 POLG2 KPRP OR2AG2 LPXN ZNF664 PPFIBP1 ASIC3 VPS8 ZFC3H1 VCPIP1 ARHGEF28 SMAGP CLDN14 SYCP2 ADGRF4 PHC3 RNF13 AHI1 CANT1 CPA4 ASZ1 ANKLE2 SLC30A4 RLN2 MNDA CALHM2 TMEM174 DEPP1 PFKFB3 SPAG11B CCDC152 ZRANB2 ADAM30 PRR5L GCNT2 SLTM IFTAP PTGER1 FRRS1 KMO MAGEB5 F9 CFAP65 PRRC2C CACNA1D SLC47A1 ATAD3A WIPI1 TRMT6 GALM SPRYD4 NUP210L TRPV2 TRIM10 CNOT9 UCN3 PKNOX2 KRTAP4-3 LYPD6B MLXIPL PC MAGI1 KATNAL1 GARIN2 GPX4 MINDY4 SP110 WDR76 PRB3 CAMTA1 CAPN9 RASGRP1 TEKT3 IFRD1 NSD1 GABRG3 NEK10 MOK ZNF142 ARHGAP30 SLC22A1 MAGEF1 FAM221A DTX3L STIM2 RGS11 KLHL30 ZNF875 KYNU RAB33A UBTD2 SUPT3H YAF2 TRMT9B MAGEC2 RILPL1 LIPA DHX32 RAB7A SIRT1 GINM1 COL6A6 BIN1 OS9 HSD17B4 CORO1B SOX5 TRIM5 FCER1A METTL1 CSNK2A1 NSMF CSAD OR51L1 LCE5A PIGW LEMD1 BORCS5 KLB USF1 ALKBH5 RANGRF SLC25A24 CYP2W1 LNPK MNT FGF17 USP17L7 SPSB1 ARHGEF35 PPP1R13B RARS2 SOWAHA ABI3BP PDE8B QRFP LIN7C CHSY3 UTP23 EEF1AKMT1 MRC2 CCNB3 CHMP3 CLEC4G CNN2 TAS2R9 INPP5A ATG4D NXPE4 RDH16 FRMD7 CT45A3 CERS6 COMMD8 EAF2 USP45 DCLRE1A MRPS14 USE1 TRIM64C ANXA2R FYB1 KLHL21 HRNR COA1 SLC4A4 SEMA3A FBXO32 ZBTB44 DNAJC12 GLCCI1 MCOLN2 MS4A4A SDF2 PTGES3 IL20RA WRNIP1 TGFB3 VIL1 LIPJ EVI2A TTC29 FDXACB1 TAC1 SLC1A2 BIRC7 F8 HS6ST3 CRIP1 UBA6 GABRA1 VTCN1 CNIH3 FABP2 GJA4 NNMT LIMCH1 ICA1 JAKMIP3 RALGPS2 TMIGD1 STON2 ZP3 SPIN2A FRMD5 ISCA2 SBDS OR5H14 AP3B1 FAM25G BTBD10 KRTAP4-1 LCA5 ZNF564 NSG2 GHITM DPF3 MRS2 RSPRY1 GIMAP2 SORCS1 MTA3 SNCA NANP IAPP CNGA2 PPIB PTBP2 SNX24 KCTD3 CASP8 SMAP1 DENND1B SNX11 USP38 MOCS2 CCDC149 LGSN C1orf146 RRM2 DSE BAHD1 HEY2 SNCAIP YME1L1 CFI HSFX1 TMED6 RSRC2 REG3G BCO1 KRT86 FAM156B TIE1 COQ10B GPRC5A GHRH OR4K13 FOS GNRH2 ARHGAP17 SPANXA2 PPA1 TRIM49B ITGB4 CYSLTR2 TRPC4AP PTPRR PLCZ1 NME5 TTI1 LRRC37B DAP GRXCR1 BAG4 RBBP7 ZNF441 ORC2 BORCS6 ECEL1 COL3A1 ZNF628 ATP1A2 TMEM268 HESX1 CYBB KRTAP16-1 SERPINA6 GYS2 TAPT1 OR10K1 LAMC3 RMND1 STEAP1 MAPDA PDE4B TMEM14C RPL27 PAGE5 POU6F2 FXYD3 PAX1 TRPM1 SVOPL H1-3 TXNDC5 GSTZ1 POT1 CLCN6 TNFSF10 MLLT10 NPHS2 PYROXD2 BCL3 ALMS1 AMPD3 ABCC5 CMSS1 AMY2B CCDC87 WDR41 DYNC1I1 GBGT1 OR8U3 DPH7 GORAB RPAP3 OR52B6 LGALS9B UNC13C OSTF1 ARMC8 OR1L6 SLC40A1 LCE2B PHF7 CYP1B1 RIOX1 STIMATE-MUSTN1 LAGE3 CNPY3 PCYT1A TMEM69 KIF9 PNLIPRP3 MDM2 FARP1 ADIRF IRF2BP1 IL5RA DRC5 BLNK PRMT2 TOPORS DEFB121 KRTAP6-2 AMMECR1L CPS1 NECAB1 ADAMTSL1 DNAJB4 KCNT2 AKTIP CLDN19 NPAT MYH14 SLC25A46 SS18 TULP4 CCNF ZNF440 COPS9 ZEB2 CYP4Z1 TTLL3 CD72 C1orf198 ESPNL NDUFS6 PCDHB10 DGKA NUDT3 OR7A17 KCNIP2 ZNF813 TIGD2 CPEB4 OOEP ARPIN-AP3S2 NANS TPCN2 PROX1 TET3 SH2D1B RAB3D MFSD6L CD53 SLC22A25 DLG4 KCNE3 KRTAP20-1 PPP1R26 TLR6 ZNF235 PWWP3B CXCL3 CEP41 SLC16A14 KGD4 CCDC88B SYT10 OSR2 ZC3H15 HS3ST3A1 STAU2 TACR3 PIWIL4 TRIM16 VGLL1 SLC22A11 L1CAM WBP4 TRMT61B MEP1A SPRR3 PHIP SLC25A3 MIOS PBX2 CDH8 MITF TXNL1 USP16 CDC14A DOCK5 SCRT1 UEVLD LAMP5 MOGAT2 ZNF554 FAM209B LRRC57 ABAT MRRF FAM120B AZU1 ZFP82 PIP5K1B NDUFS8 ZNF891 MICOS10-NBL1 C19orf18 KIAA0825 PF4 LRRCC1 ILK KPNA5 ZNF566 STIM1 SLC9C1 CTH OR5D14 DDX53 CD40LG WDR86 NEU1 GBP5 STK33 PARP4 RAB4A CHRNA5 SCN11A ARID1B OR5D18 SAXO2 ATAD3B GRIK2 BCL2L2 OR5H15 OR5B3 PTPRQ NDUFA10 TDO2 KCNA1 DOCK11 CATIP GSDMA CYP2B6 C9 CLASP2 ARL6 USP13 NAV2 ARMCX3 CEP290 CST8 TMEM167A DMRT3 MAP3K4 NUP88 ID3 PDE12 TIMM8A SHE REG4 AAK1 PRIM1 SEPHS1
